Paper: PMC13728153
Gene lists read by software from the paper's tables and supplementary files (Rummagene). Names were converted to human gene symbols, whatever the organism studied; row order is not kept.

Column: 44318_2026_941_MOESM1_ESM.pdf-2-Antibody
Genes (18): CCR1, CD19, CD24, CD27, CD38, CD4, CD80, CD86, CD8A, CR2, CXCR3, IL10, MME, NCAM1, NKG7, SELL, TBX21, TNF
